Paper: PMC8431320
Source: Rummagene, which extracts columns of genes from supplementary tables. Genes are given as human symbols even where the study used another organism, and not in the table's order.

Column: ijms-22-09502.nxml--Gene_Name
Caption: prototype of a family composed of six members, FASTK and FASTKD1–5. As listed in **Table 1**  The proteome of MRGs is tabulated below detailing their coding gene, mitochondrial function and the published experimental evidence for their localisation in MRGsALKBH1C17orf80c 1CLPXDBTDDX28DHX30ELAC2 2ERAL1FASTKFASTKD1FASTKD2FASTKD5FTSJ2 (MRM2) 2GRSF1GTPBP10HARS2HNRNPUL1 1HNRNPA2B1 1HNRNPA3 1HNRNPK 1HSD17B10 2(MRPP2)IBA57LRPPRCMETTL15MRM1 2MRPL12MRPL14MRPL47MRPL58MRPS7MRPS9MTERF3(MTERFD1)mtPAPNFS1NGRNNLRX1NOA1NT5DC2PNPT1 (PNPase)PRORP (MRPP3)PTCD1PTCD2RBMX 1RCC1L (WBSCR16)RNMTL1 2 (MRM3)RPUSD3RPUSD4SUPV3L1 (hSUV3p)TFB1MTRMT10C (MRPP1)TRUB2ZC3H4 1ZFR 1
Genes (45): HNRNPA2B1, METTL15, LRPPRC, HNRNPUL1, FASTK, NOA1, TFB1M, MTERF3, PTCD1, MRM1, PTCD2, RPUSD3, HNRNPK, HNRNPA3, ZC3H4, DBT, MRPS7, GTPBP10, ERAL1, HSD17B10, FASTKD1, HARS2, FASTKD2, IBA57, ELAC2, MRPS9, ALKBH1, GRSF1, TRUB2, MRM3, ZFR, RPUSD4, MRPL14, MRPL47, DDX28, MRPL58, NGRN, DHX30, FASTKD5, CLPX, MRPL12, RBMX, NT5DC2, NLRX1, NFS1
